Paper: PMC6414514
Gene lists read by software from the paper's tables and supplementary files (Rummagene). Names were converted to human gene symbols, whatever the organism studied; row order is not kept.

Column: 41467_2019_Article_8859.nxml--Eraser
Caption: processivity on short PAR polymers, leaves room for the involvement of other erasers (Table **1**)  Human ADP-ribose erasersPARGMacroD1MacroD2TARG1ARH1ARH3NUDT9NUDT16ENPP1
Genes (5): PARG NUDT9 ADPRS NUDT16 ENPP1
